Paper: PMC8001644
Source: Rummagene, which extracts columns of genes from supplementary tables. Genes are given as human symbols even where the study used another organism, and not in the table's order.

Column: cells-10-00607.nxml--Ligand
Caption: of key cytokines and chemokines in glioblastoma as elucidated by recent studies (Figure 1, **Table 1**)  Key cytokines, chemokines and their respective receptors in glioblastomaCCL2CCL5CXCL12IL-6TGF-βCSF-1
Genes (5): CCL2 CCL5 CSF1 CXCL12 IL6
